Paper: PMC11608691
Gene lists read by software from the paper's tables and supplementary files (Rummagene). Names were converted to human gene symbols, whatever the organism studied; row order is not kept.

Column: medi-103-e39930.nxml-Table_1-Gene
Genes (5): AFM, ALDH6A1, ALB, ALDH1L1, ACTA2

Column: medi-103-e39930-s001.xlsx-Sheet1-Supplementary_material_2_Differentially_expressed_genes_betweeen_IgAN_and_control
Genes (37): PER1, NR4A2, ALB, FOSL1, COL21A1, CEBPD, C3AR1, SLC22A8, HCLS1, ALDH6A1, FOS, NR4A3, ACTA2, SLC7A9, GSTA3, CYP2A13, BHMT2, PCK2, CXCL2, LYL1, ALDOB, FOSB, HBB, CD53, C1QB, ALDH8A1, EGR3, HLA-DQA1, COL1A2, MT1M, EGR2, APOLD1, GBA3, ALDH1L1, AFM, NR4A1, ACE2
